Gene lists read by software from the paper's tables and supplementary files (Rummagene). Names were converted to human gene symbols, whatever the organism studied; row order is not kept.

Genes (18): PHF6, GNAS, SMC3, IDH1, NOTCH1, IDH2, PTPN11, TET2, NPM1, CEBPA, WT1, NF1, FLT3, GATA2, ASXL1, KMT2A, NRAS, DNMT3A
Column: 41375_2023_1882_MOESM1_ESM.pdf-0-Sample_1
Caption: on AML relevant oncoproteins and on growth and viability of OCI-AML3 cells [34]. Figure **1A**  Supplemental Figure Legends

Genes (7): RXRA, SPI1, RUNX1, MYC, RARA, GAPDH, HEXIM1
Column: 41375_2023_Article_1882.pdf-4-Unnamed_0

Paper: PMC10244173
